Gene lists read by software from the paper's tables and supplementary files (Rummagene). Names were converted to human gene symbols, whatever the organism studied; row order is not kept.

Genes (49): LIPH MAGEC1 CDO1 AQP1 SPTLC3 LUM GPR45 RASSF5 CA12 IL2RB SLC12A8 TNNC1 PAGE2 CALHM2 PTP4A3 H2BC14 LRRC15 KLK6 LRRC17 SERPINA1 SLN LIMCH1 GASK1B KCNJ8 SPP1 UNC13D CLDN4 ADGRG1 TRIM16 HOXB2 CXCL14 SERPINF1 PDGFRB LCP1 CERCAM TET1 RASD2 MAOA TGM2 TTC39A PLAC8 CDK15 GFPT2 CYRIA KRT86 IGFBP5 C6orf15 MGST1 H3C10
Column: v1.xml-Table_1-Up-regulated_by_E2wt

Genes (47): CD274 SEMA3A FAM180A RIC1 TMEM154 ADAMTSL1 SLITRK6 TMPRSS15 KITLG PDCD1LG2 ADAMTS5 ESM1 LGR5 AK3 SULT1B1 LPAR1 KRT34 KRT75 FOCAD DCHS2 CLDN1 SEMA3E KRTAP4-12 HHIP KCNIP1 VLDLR TM4SF18 IL33R AFAP1 CDC37L1 GTSF1 FGF5 MTAP MGP RAB38 CYP24A1 CCL2 ST6GALNAC3 FBXL13 KCNB2 EGLN3 DENND4C PGM5 KLHL9 MC5R BGN RIMS1
Column: v1.xml-Table_1-Down-regulated_by_E2wt

Paper: PMC4883665
